Gene lists read by software from the paper's tables and supplementary files (Rummagene). Names were converted to human gene symbols, whatever the organism studied; row order is not kept.

Genes (10): ALB AR CDK1 CYP3A4 EGFR ESR1 JUN MDM2 MMP9 PTGS2
Column: main.pdf-6-Name; main.nxml--Name
Caption: effect. The compound and target information on the top 10 nodes are listed in **Table 4**  Interaction network data of top 10 hub genesALBEGFRESR1JUNMMP9PTGS2ARMDM2CDK1CYP3A4

Paper: PMC10244409
